Paper: PMC6658576
Source: Rummagene, which extracts columns of genes from supplementary tables. Genes are given as human symbols even where the study used another organism, and not in the table's order.

Column: 432_2019_2961_MOESM1_ESM.docx-1-antibody
Caption: Supplementary material 1 (DOCX 7904 kb)
Genes (6): CD5, CD68, CD8A, MME, NCAM1, ZAP70
